Paper: PMC12613565
Source: Rummagene, which extracts columns of genes from supplementary tables. Genes are given as human symbols even where the study used another organism, and not in the table's order.

Column: 13287_2025_4710_MOESM2_ESM.xlsx-a-UM30-OSN_podocyte
Genes (1126): CCDC83, ASPDH, TESC, KCNB2, COL6A6, OR52B6, RSPH9, OR10A5, IRX2, RGN, LSAMP, SPATA9, CDKN2A, NPR2, PI3, SULT4A1, H2AC1, CCDC33, TCEAL6, TRIM29, FREM2, ZSWIM5, LYG2, RBP7, OR10H5, FGF7, MND1, LANCL3, CNTNAP2, LRFN4, CCSER1, FAM221B, NKAPL, MYO1F, RNF113B, SNCAIP, LGALS12, ZSWIM4, MEGF11, PEAR1, PTPN20, KIF21B, SCTR, HMSD, ADGRB3, TUBB3, CPA4, SMC1B, SCN11A, GALNTL6, HOXD9, RLN2, CREB3L1, TMEM269, KLHL32, ADAM32, SLC16A14, TF, TRAPPC3L, CCDC192, ASB5, CHRM3, A2ML1, LRRC4, RAB26, CLDN10, GSTA2, CEP295NL, NUP210L, SLC29A2, LHFPL4, DCAF12L1, PLPP7, EGLN2, COX6B2, TRIM46, TSHZ2, KIAA1549L, ITIH2, TXLNB, ERVH48-1, PCDHB6, COL11A1, CDH3, MFSD2A, PTN, PHYHIP, CD200, SLC44A4, C1orf210, PARP15, DAB1, PKD1L2, HBQ1, DNAH3, HOXD10, DKK1, NUTM2B, COX7A1, GOLGA8H, MUSK, HSD17B14, TAS2R3, PLD5, SLC25A32, OR4K2, FGFBP2, TSPYL5, KLHL35, COBL, TCEA3, XKR7, N4BP3, XK, DMKN, OR2A42, MFAP5, GRIN2A, NPPB, NFATC4, TCEAL7, HOXD3, LCTL, FBN2, CNDP1, GNG4, CPXM1, KCNN3, PCDH17, NXPE4, CSF1R, PGM5, SLC24A5, C3orf49, PLEK2, RPRM, OR2I1, ABCG2, RASL10A, BEX1, COL25A1, LAPTM5, RAPGEF3, NCMAP, SERF1A, KCNC2, DAPP1, BAALC, ZNF491, DNAH12, KIF5A, PODN, KIF26A, LRRC43, GRM7, FPGT-TNNI3K, NEURL4, C7orf57, SLC16A5, TBL1Y, SORL1, UGT3A1, CYYR1, ACTL10, RBP1, OR9I1, H1-5, AMN, ZNF415, AGMO, SGIP1, QPCT, TBC1D3, PRPF40B, DNAJC14, FNDC1, CABP1, RORC, CNGB3, ZNF556, PDE4B, IL17RE, DPYSL4, TCAP, CDK11A, DRAXIN, COL19A1, LRGUK, FAM131B, TFEC, BBOX1, TRHDE, TMEM125, LRRC56, ABRA, HS6ST2, AZU1, CNTN4, DOC2B, MUTYH, WDR64, TRIM58, PAPPA2, FAM186B, MT1E, MYO3A, LRCOL1, SIM2, STAG3, CCDC81, MMP21, CCR9, ZNF385C, DYNLRB2, MTMR7, KLK2, RAMP1, PLXNA4, MPDZ, A1CF, GNG2, SPATA18, EVX2, SELPLG, ADAMTSL1, RAD54L, FABP2, APOBEC4, ZNF653, ZGPAT, MOB3B, POPDC3, ASIC2, ENAM, RGS22, TRIM67, LGALS9B, TSPOAP1, TMEM176B, LYL1, KCNJ12, FAM184A, RGS6, FOXA2, INA, NPIPB3, PRR15, RGS7, RIPPLY3, RDH5, CPNE7, ABCG8, RAD51AP2, TDRD9, CD34, TMCO6, DENND1C, MCF2, SELENBP1, SLC22A13, ADCY10, NETO1, PLEKHB1, SLC47A1, KDF1, GAL3ST1, ACER2, OXT, HCAR1, RHOJ, NAPSA, SCEL, STK31, TENM4, VANGL2, ADAM2, NGF, KCNMB2, SERPINC1, NALCN, ACKR1, GPD1, SLCO2B1, PCDHGA7, CELF3, ERICH3, IGSF9B, PCDH20, SERPINI1, TM6SF1, KCNV2, RTN4RL1, TRIM31, CHGB, KCTD15, LPAR3, THNSL2, CFAP298-TCP10L, C11orf52, IHO1, SSTR1, LTF, ADGRL4, SSTR5, TAL1, CD1D, SV2B, PLA2G2C, RAB39B, PINLYP, TMEM156, CIROZ, TMSB15A, LRCH2, MAGED4, MAL, AGTR1, CPO, A1BG, TTLL6, CTSF, UTY, ENTPD2, PXT1, CDO1, SAXO1, GIPR, ANO9, CCDC62, ATP10B, GPM6B, CDH11, UPP2, BMP8A, TMSB4Y, PLSCR2, A2M, CYP8B1, POPDC1, GPR27, NPIPA5, MUC6, RGPD5, NEK8, ACADL, SLC28A2, MAGEH1, MYCBPAP, ANKRD34B, RFX4, RASGEF1C, ACVR1C, LGI2, NKD1, ALKAL2, ZBBX, BEST3, ZNF582, NDN, TYMS, TMEM108, HLA-DPA1, HS3ST3B1, VWCE, HPDL, SLC2A10, SLC28A3, GDNF, CDC14C, H3C6, PRKCZ, GABRA2, GRIN2B, SYT2, FGD1, KCNS1, IGDCC3, GPR174, TRPV3, MYO15A, CDRT4, CTNNA2, DCAF12L2, GRM6, ARMCX5-GPRASP2, ZNF135, IRAG1, CYTL1, SACK1E, SLA, ERBB4, PLPPR5, ERICH5, RANGRF, SLC25A29, POU4F1, MLPH, AIMP2, SCGB2A1, CDA, FGB, SIAH3, MBD6, IL34, CRYGS, WNK4, NRK, VSNL1, FAM133A, IL31RA, ENOX1, PRSS38, HYAL1, GPER1, KCNT1, PNMA3, TMPRSS12, AKR1E2, IGSF22, ZNF454, LYPD6, ARMC3, LYNX1, EXOC3L4, NAT2, HAP1, ST14, DRICH1, BRF2, CDH8, GAREM2, SPDYE10, ENTPD3, SLC6A4, DNASE1L3, CHN2, TXNDC12, LRFN5, CASP5, VAX1, LMO2, ADGRV1, DLX3, ZHX1-C8orf76, PLAC9, ACAN, FCGR2C, TMEM178A, LRG1, ARMCX2, TIGIT, COL1A2, PANO1, SUSD5, ST6GAL2, ZNF208, SLC9C1, CXCL16, STUM, H2AC14, UCN2, ZGLP1, FUT6, ALPK3, OR14A2, PON1, SLC4A8, S100A5, EFNA3, RIN3, FSD2, MPZL2, EPHB6, STAC3, SCN5A, DNAI3, TCIM, VSTM1, PCBP3, LAD1, CCDC159, CDK5RAP3, SPATA6L, CMKLR2, SCN7A, EPCIP, CLEC18A, GABBR2, PROX2, CLDN20, ZNF853, MMP2, RASL11A, ALB, TNXB, C3AR1, GRID1, CORT, MEGF10, CACNA1G, TMED7-TICAM2, CHRNE, MMRN2, LIN7A, MEP1B, OR2AG1, RNF43, ZNF492, RNF150, ADAM18, SLC5A12, CLUL1, INPP5D, ZNF442, KCNE5, FER1L5, HLA-DPB1, ASPG, PCDHA4, HNRNPCL4, NIPAL4, CRISPLD1, DACT2, KCNH6, ZNF671, ZNF337, GPC3, TMC2, NHLH2, CYB5R2, BMP6, MEIOB, ADARB2, ACHE, TMEM255A, SLC37A2, CD69, HTR2A, COL10A1, MCM2, FOXL2NB, TNFSF4, NDUFV2, GPR17, STARD6, S1PR1, NAP1L3, ACSS3, ZNF711, HOXA4, CHSY3, AOAH, OR7D2, TAS2R10, CLDND2, SYN1, LMNTD1, SMOC1, GPR37L1, GPR22, PROC, APCDD1L, RIPPLY2, IRAK3, MYB, PCDHA10, TBCEL-TECTA, IGFBP2, NPIPB12, FYB1, ZNF90, NRG3, TMEM213, IL22RA1, KCNC3, COL15A1, NLRC4, PTPRR, TTC22, KLRD1, SCN2A, ERVFRD-1, FAM177B, H3-7, USHBP1, RRH, ZNF682, ILDR1, MT1G, WASF3, ANOS1, NTF3, MYOM1, TMPRSS5, SLC9A2, ANGPTL7, BCL2L15, IGFBPL1, USP44, ZNF662, MRO, TUB, COL9A3, B3GNT3, FNDC10, C9orf50, KCNA5, MUC13, LY96, MYO3B, NKAIN2, ITM2A, TIMP3, HHIPL1, LINC02798, DYDC2, HPSE, PMFBP1, PXDNL, MYH15, TAS2R19, KCNK7, SLC13A4, NDRG4, PLEKHH1, BTK, HFM1, GGN, KBTBD8, SNURF, HEYL, KLRK1, TSPAN7, ZFP3, RHCE, KCTD11, TRPC4, CCN6, KLK10, ERICH6, MGAM, TIAM1, MYOZ3, LDB2, FAM153A, WNT2, H2BC6, CNRIP1, NEFH, DEUP1, RTN1, ELOVL4, HEPHL1, SLFN11, EDA2R, ZFP2, RHOD, HNRNPCL2, EPHA6, PLCG2, ELMO1, PTPRB, NWD1, MSH5, TCEAL2, MEST, LY6G5B, HOATZ, KY, FAM9A, PDLIM4, OR10A4, VSIG10L, CABP7, FGD3, SACK1B, C1orf162, C8orf48, MYH3, SFTA2, CDH13, MYO7B, PPIAP40, FLT3, TWIST2, MCHR1, ZNF57, WNT9A, TOMM20L, NMU, CCDC8, PCSK5, BCL2L14, ABCA4, AVPR1B, PWWP3B, LHFPL3, SFTPB, LIMD2, TP63, BORA, TCAF2, IL13RA2, P2RY13, SERPINB9, WNT10A, RUBCNL, HOXD11, UNC13D, TMEM191C, PRR22, MT1H, ZNF469, LDLRAD2, POU2F3, ITGA4, PSEN2, SMTN, SRD5A2, ANGPTL3, PDGFD, PRSS22, FES, FGF18, PCDHA3, VAT1L, IFITM2, ACVRL1, CAPN6, SEMA3E, PCDHA6, ZFP92, CLDN19, SYNE3, SFRP1, CDC50B, LRP1B, TRIL, TUNAR, MAT1A, CTF1, C2CD4A, FGF11, GRTP1, CNTN5, RIPK3, OR2AG2, SLC10A1, SPATA4, OR2A14, CFAP99, WNT7A, H4C13, COL17A1, PARM1, LRRC66, IL19, ATP6V1C2, MAPK15, PLCL2, H4C16, CNTN1, SEZ6, HRNR, CBR3, CA3, CFB, BST1, STEAP4, KNDC1, CSDC2, SATL1, RIPPLY1, KCNG1, ADAMTS8, IKZF1, IRAG2, PALM3, BIRC7, FBXL7, GRM8, SLC11A1, ZNF732, OR2T33, ATAD3C, TEX22, STAP1, DPYS, SPDYE14, UGT2B4, MAMSTR, ARSI, EBF1, ADGRF1, MSX2, FAM169A, NOMO3, PCSK9, CLIC6, SLC15A1, IRX6, B3GALT4, SLC15A2, GEMIN7, S100G, GASK1A, ACAA1, KRT25, NR0B1, EPN3, TP53TG5, STC2, KDM5D, MYO1H, DCT, SEPTIN1, GRID2IP, PAM16, ESR1, DCC, REDIC1, PROZ, NSG1, LRRC9, SLC45A2, NAALADL1, ZNF677, IQCN, PRG4, VGLL3, PSD, ELOVL3, AGMAT, CCDC141, STARD5, SEMA3D, KCNA7, CCDC73, BCL2A1, TBC1D3F, PNMA8B, NNAT, C12orf56, CES4A, ARMCX5, B4GALNT2, CHRNA3, TMEM233, PABPC5, ARL13A, SHC2, TENM1, ADAMTS18, PRKG1, NRGN, MEPE, LRIT2, TDRD6, FGF13, CCIN, CNTF, CACNA2D4, SLIT3, ATP1A3, PLCB2, ITIH5, MAP6, CYP2C9, KRT15, ERVMER34-1, OR2A25, GPX7, HP, DTD2, PCDHGA11, HPN, TNFRSF10C, ADH6, CEACAM1, HSD11B2, CRTAC1, RGMA, ASPA, NUDT11, SEMA4A, SLC52A3, MYCN, ABCA6, ZBTB16, ALDH1A2, CELF2, GRIK5, RFLNA, NOVA1, PLIN5, C4BPA, SRRM4, RUNDC3A, OGN, ZFY, B4GALNT4, OR2C3, RCAN2, LY75, SPARCL1, GBX2, TBC1D3E, LIX1, UBXN10, ASPHD2, RPS4Y1, CELF4, ID4, MARCHF4, PP2D1, TC2N, IL7R, XDH, CLCNKA, TAF7L, FAM237B, FKBP1B, SLC22A24, RPL3L, KPNA7, ROBO2, EMB, TMEM191B, MKRN2OS, MT1A, HTR2B, TAS2R13, DPPA4, DRC12, SFRP2, CMTM2, KIAA0408, KRTDAP, S100A8, CRIPTO, RAB6D, MFAP2, NDST2, MISP, JAG2, C1orf146, PRR15L, BARHL1, ZNF257, NAP1L5, TSACC, MPL, FAM156A, BTNL9, FRRS1L, CILP2, CLEC6A, CA1, AIFM3, TBX3, TMPRSS11D, NRAP, GPAT2, TRIM61, SELENOP, C19orf18, SYT10, TPPP, NFAM1, FUT2, SORCS3, OPN5, SHISAL1, EFCAB12, COL26A1, DKK2, NTRK2, CA14, DNASE1L1, PTPN7, ASGR1, HMGCLL1, MPIG6B, GPR87, S100A9, ADGRL3, HLA-DOA, LNX1, RNF180, SPATA32, DNAH1, FAM186A, PTPRN2, SCG3, FERMT3, PHYHD1, USP50, GPATCH4, TNFSF15, UGT1A10, SPDYE12, MYRFL, OR11H4, RASGRP4, S100A14, IL12RB2, MUCL3, SLC26A1, PKIB, FLT1, SH2D5, ADA2, ADCY5, CCDC180, SMIM32, ACE, CPA6, CYP26C1, GCGR, CNGA1, CDH9, CIMIP5, CADM3, CDH23, SLC22A14, OR2H1, ETNPPL, MPPED2, OTULINL, LMTK1, MYH4, CA9, GPSM3, C11orf97, FREM1, C8orf34, CNKSR1, TMPRSS11F, SLC26A8, RGCC, IL1RAPL1, PYCARD, MLANA, ASCL2, SLC7A6OS, PTGER1, LRRC36, IRX1, P2RY14, SPAAR, EDNRB, PLAAT5, PDPN, STX1B, PF4V1, GLRA1, SLCO1B1, MKX, COCH, PCDHB5, DAW1, C1orf116, SCN3B, CELF5, RAVER1, GRM5, PREX2, HCLS1, HSD17B8, TYR, RPP21, PPFIA2, SFTPD, SLC25A27, RGS13, C16orf95, DDN, CRLF1, CCDC178, ADSS1, GABRA1, DOK6, NMNAT2, ETV7, CRYZL2P-SEC16B, TAS2R31, CLIC2, CES3, GALNT13, SFMBT2, HTRA3, SLC16A13, GALNT3, FMO3, ADGRE3, ANO4, HYPK, SALL2, TMCO2, DHFR, ADRA1A, SARNP, CCDC85B, NLGN4Y, AGXT2, SLC23A3, TMPPE, NPDC1, SLAIN1, OR10C1, KRT23, GFRA2, TENT5B, SERPINB7, ACTRT3, MTX1, ZNF730, NCR3LG1, H4C4, JAK3, GPRASP1, ST6GALNAC5, PLAAT1, FAT3, CDKL4, RIC3

Column: 13287_2025_4710_MOESM2_ESM.xlsx-b-UdRPC_UM30
Genes (146): RAG1, IL1R2, KRTAP9-2, AKAP5, CISH, TRPC7, KRT73, GAB3, SBSPON, TSGA10, STYK1, MYF6, KCNE3, LNX1, PRKN, SMR3A, BAAT, FMO5, VAV3, PROM2, INKA1, DMRT1, SPON1, EBF3, NRL, PDE11A, KRTAP9-3, TGFB3, TEKT1, CALCRL, PLEKHG1, PDGFRB, TUBB1, MAB21L3, KRT10, PRG2, GSG1L2, CFAP45, FRZB, RYR3, EPOP, CIMIP2C, TCEANC, THAP2, CBLN2, SCGB2B2, TRPM8, ANO4, DIPK1C, PIK3C2B, PLB1, CPA1, ZNF136, COLGALT2, ZFHX3, FOLR1, CLCN2, BFSP1, SPRR2E, TRHDE, GASK1B, ZNF500, NOX4, KLF8, SEMA4G, ANKRD53, CWH43, COL8A2, PRB1, PKIB, MYLK2, TESK2, TSSK3, LAMA2, ISM1, PLD4, KL, CCDC171, DRC3, LINGO4, SMCO2, RIMS1, SCX, SLC25A41, CRHBP, CMYA5, SCN3A, ZBTB48, CLIC5, SFRP5, RASSF9, GRAPL, CSPG5, LAPTM5, ARL9, TTC39A, ANXA8, LCE2D, ZFP14, OR9G4, CNTF, SPDYE3, HSF2BP, LRRC3, GSTM5, SLAMF8, HMCN1, MICAL2, EBLN2, ABCG4, ARHGEF3, PDE4D, NLRP1, EMX2, ARHGAP39, FOXG1, CST7, SCEL, PRELID3A, EGR3, DLX1, CLDN2, QRFPR, TMEM217, PTF1A, BTBD8, RBP7, SOBP, PCDH7, INSYN1, SPDYC, CCL7, CCL21, KCNIP1, CEP126, GPR18, CD4, ARHGAP42, CT47A5, VASH1, AVPR1B, ANKAR, GOLGA6C, SMIM43, PSG1, CIROZ

Column: 13287_2025_4710_MOESM2_ESM.xlsx-b-UM51_iPSCs
Genes (301): CACNA2D2, ZIC3, MEIOSIN, CECR2, CA14, SCGB3A2, A2ML1, PDE9A, RAB39B, SOX11, CFAP73, PDE3B, GPC3, RAB40A, REM2, LCN10, OLFM1, PCDHB16, GLS2, SYT4, PCDHB3, TEX15, HS3ST4, TFAP2C, GDF3, ELMO1, GABRA5, ADCY1, DDX25, LRRN1, THBS4, PIWIL2, RESP18, FLT1, GRHL2, SPMIP5, BEGAIN, RAB25, CIMIP1, ALS2CL, SLC17A7, VRTN, TRIML2, BTBD17, KCNK5, TNFSF11, CBLN4, ALPL, GDPD2, PRKG2, AFF2, GATM, ZIC5, ARHGEF4, GP1BA, PPM1J, FIGNL2, PYGM, ARK2C, ADAMTS4, PACSIN1, NKAIN1, WDR38, PTPRZ1, PROKR2, AP1M2, FOXI3, MGAT4C, TMSB15A, SLITRK1, ELAVL2, ESRP1, RAB11FIP4, FEZF1, ICAM3, TMEM108, SEMA6D, GNAZ, ARHGAP44, B3GALT1, C10orf105, CHGA, FILIP1, RASL11B, SPTSSB, H3-4, ADA, CAMKV, HEY2, RAPGEF5, RASGRP4, CLDN6, HDAC11, FABP7, CADM3, ITGA9, KDR, PDZD2, GPR63, FAM131B, C8orf34, ATP8A1, TAFA4, NEB, SFMBT2, ATCAY, SLC27A2, NTN5, LIN28B, MAGI2, DCLK1, SYT16, TC2N, HUNK, CUZD1, OTX2, SLC35F1, HRH2, RCAN2, ADGRV1, C14orf132, DPYSL5, PRSS50, LDB2, RAB39A, KCNN2, MUC3A, SFRP1, WSCD2, NAP1L2, ITGAM, PIP5K1B, NLGN3, MEST, GRPR, NFASC, NDN, PURG, CLDN10, SLC7A3, EYA1, ZNF333, MYO3A, SALL2, ZNF730, C9orf50, ZMAT4, PRAG1, PRSS16, BEND4, TEX19, KATNAL2, ADAMTS19, CALB1, SULF1, UNC5D, ADCYAP1R1, CCDC184, CRB2, IGSF1, GABRQ, BEX5, CCL26, CALN1, PTPRT, GALNT9, SLC18A2, LMO3, SLC16A9, ST8SIA2, RHOH, CIMAP1A, CHGB, ATP1B2, ABCG1, ROBO1, GRID2, PCDHB15, TEK, L1TD1, SLC2A7, GPC2, GUCA1B, ZNF454, SLC13A3, MSX1, PPP2R2C, PLA2G3, POU2AF2, IDO1, IQGAP2, ERVMER34-1, LSAMP, PCDH11X, FFAR4, C16orf89, NAP1L3, KIT, SMOC2, FOXD3, C1QB, SIGLEC7, CHP2, KCNH6, CKMT1A, TMPRSS13, CNMD, TCEAL7, CRYBA2, PCYT1B, CPXM2, CHST4, GRHL3, RGS7BP, HS3ST5, PCDH11Y, DOK2, TMEM132B, ARHGAP8, PPP2R2B, ZNF521, SHISA6, TCEAL2, TBL1Y, PCDHB2, STXBP5L, RHBDL3, PDPN, FSTL4, SERTM1, MRGPRX4, SYT9, TCF7L1, CHRNA3, GRAMD2A, ADD2, TMEM266, ZNF502, ZDHHC15, HCN4, EGLN3, SEMG1, PRKCB, SLC5A5, DPPA4, HDC, GRIK4, ADGRL3, GREB1, VAT1L, KCNJ18, NELL2, RNF212, CD248, LRAT, OPTC, HESX1, RAB3C, UNC13A, HEPH, ALPK3, JAKMIP2, NANOG, C22orf42, CACNA1A, SCG3, PRR5-ARHGAP8, DPP10, APELA, H4C6, OR2T8, CDH1, JPH1, PPFIA3, MTMR7, CABP1, CDH20, ST6GALNAC3, SFRP2, LRRC2, BCL6B, RBM11, IGSF11, EPHA1, GABRA3, LPAR4, KLHL3, ST8SIA5, SCN4A, NTS, ARSF, IGDCC3, POU2AF3, TLCD3B, BEND3, CFAP263, RIPOR2, HTR3A, DLK1, WFDC2, EPN3

Column: 13287_2025_4710_MOESM2_ESM.xlsx-b-UdRPC_UM30_OSN
Genes (138): AK5, WFIKKN2, DCX, CD3E, ARHGAP22, RELN, RTP1, MMRN2, FCRL1, DEFA1, TRPM5, FGB, FGL2, ZMAT1, LIPH, TSHZ1, CYP46A1, CSF2, CHIT1, GFRA4, CPM, IL31RA, FAM110B, LRRC10, ARHGAP6, VNN2, DEFA4, APOBEC3H, ATP10B, ARID3C, METTL24, ADGRE2, ZAR1, NR1H4, CCR7, MME, NPY2R, DMBT1, STKLD1, DEFA5, CIB3, PLXNC1, LRRC30, CSRP3, TSPYL6, OLIG2, MYPN, PDK4, IL10, NPR3, WNT2B, RBP4, RASGRP3, ZMYND12, CNGA4, LURAP1L, HIGD2B, PLGLB1, CMKLR2, MTHFD2L, ITGBL1, GDA, DAW1, AREG, PRAMEF13, ENTPD8, FAM167A, DNAH5, HNF4G, IL7, GPR37L1, GOLGA6L22, HNRNPCL4, ELSPBP1, KRT33B, ZNF469, ABCC8, KRT28, GPR20, PYHIN1, PDE10A, SERPING1, KDM8, AMER2, GIPC2, SERPINA6, BTNL2, FAM178B, KLK9, AKAP7, KIAA1549L, SOX17, PRR16, MACROD2, TNFSF13B, LRRIQ1, OR4D2, NHSL2, CD38, LIM2, CFAP20DC, ABCB4, RD3, ATP8A2, GRM6, PRSS2, GCNT1, HHLA1, ZNF347, RBP2, SLC14A1, HABP2, APCDD1, RP1L1, RETREG1, RBKS, SPRN, SCRT1, CALHM1, OR2A42, LYG2, GFY, YPEL4, MASP2, SLC8A1, PPARG, BLID, DEFA1B, PDE1A, CCDC85A, APOBEC2, EREG, PTGER2, EVI2A, RAI2, DEFA3, DPP4, SLPI

Column: 13287_2025_4710_MOESM2_ESM.xlsx-b-UdRPC_UM30_UM51_iPSCs
Genes (78): LCE1D, CCDC74A, MYOZ1, FOLR2, CGN, SOX2, SMIM24, SYNE4, PADI3, B4GALNT3, TENT5C, GNA14, SBK1, EFCAB8, CYP27C1, SEMA6A, PARD6G, NDNF, RTL3, KRABD2, PRRG2, AXIN2, GDPD1, GP1BB, SPRY3, FAM186B, POU5F1B, SOX3, BCL11A, PDE5A, RNF125, MAST1, ANK3, KBTBD8, VASH2, KRTCAP3, KCNN3, INSM1, CNTNAP2, SEC14L4, NUTM2B, IL17RD, MVB12B, NSUN7, MRGPRD, CDO1, MREG, PLAC1, EFHB, CLCNKB, HS3ST3B1, ACRBP, TESC, NMNAT2, QRICH2, LY6G6C, PATE4, RXFP3, PRDM14, HTR1D, LGALS4, NEFM, ONECUT2, EFR3B, CELA3A, SCG5, GSTA1, ALOX12B, SLC5A10, CTTNBP2, ARMCX4, IRX5, CRCT1, CRABP2, LCTL, MYB, ATP6V1B1, TP73

Column: 13287_2025_4710_MOESM2_ESM.xlsx-b-UdRPC_UM30_OSN_UdRPC_UM30
Genes (1545): IL22RA1, REV3L, SMPD1, ABCB10, LMLN, HOXB7, MRAS, FCRL4, FBXL3, CRTC3, UBE2Q2, C21orf140, RTN4RL1, RIBC2, PTPRB, EGFR, FNDC9, RBM24, PLCE1, CCDC15, RTTN, GPR155, SLC16A7, PSORS1C1, OTOL1, DDX60L, POLH, GPR152, HOXA1, DDR2, NLRP3, CCDC163, EDNRA, ZNF229, PRB4, HOXB9, EVPLL, ANO5, GABPB2, OR7A17, GCNT3, BIVM-ERCC5, ZC3H12C, CHI3L1, FERRY3, FBLN5, FRMD1, AADAT, TCP11L1, C3AR1, CYP1B1, KRT80, OPN1MW2, PTGFR, UBASH3A, CATSPER1, SCN1B, CAV3, GLIPR1, SEMA3F, PPP1R14C, ATG4A, ANKRD18A, GRAP, EN1, HLA-DOB, TBATA, GSDME, CCL3, WDR31, CFI, LOX, CCDC144A, GMNC, OTUD1, OR2A4, MIA2, TTC21A, ZPLD1, ADAM12, GLP2R, BMPR1B, BBS5, MAPK10, WHAMM, HAPLN1, ZNF404, HMSD, SLC30A4, CFAP53, HECW1, SYBU, PRDM8, UGT2B11, NPY4R, CACNA1G, DNASE1L3, SRGAP3, ZNF10, FOXE1, TBX10, TENT5A, SLC4A4, HAS2, RASA2, KCNE4, HNMT, CEACAM21, RAB44, ARHGAP21, PRSS54, NIPAL4, LONRF3, NPSR1, VSIR, PRELP, CDKL2, DZIP1L, ST7, LNPEP, NRP1, CDH13, OMA1, DLL1, RTP4, ZNF705D, ANG, NPHP3, DCST2, IRAK2, KCNJ15, COX19, NT5E, FRK, R3HCC1L, PRPH2, HIVEP2, GNRH2, TMEM17, CDK15, CHST13, CEMP1, MSH5, SPRED3, TBX3, SCNN1B, ZNF514, TASOR2, CCDC154, VSTM4, PPIAL4G, BORCS7, LYST, CRYAB, CFAP251, CDKL1, WDR17, LRRC27, F8, FOXD1, NRXN2, SLC22A4, RGS17, SCRN3, TM6SF1, EVC2, ZNF572, IQCH, SPRR1A, SLC2A9, SSPN, GPR4, PDCD1LG2, ARID5B, VILL, C4orf33, ALG5, PBK, TNFRSF11B, ZG16, TRPS1, ABCG2, SFXN3, IFIH1, CYP4V2, SGPP2, PRDM11, SLC31A2, CTAGE9, SLC9A9, KIR2DL4, NPC1L1, FAM161B, IGFBP7, CCDC92, INTS7, UMOD, PCLO, TMEM92, PAX6, CYP3A5, ALG14, MYBL1, PFN4, IL17RE, ZSWIM9, ERAP2, ACSL5, MORC4, FHIT, TWIST2, TEX29, NACAD, NMB, LRRC55, IRAK4, IKZF2, DRAM1, NEK8, ZNF529, CLIP1, ZNF862, ADAMTS15, AZI2, DYRK3, EPSTI1, SPAG1, ACTL7B, CDKL3, TAF1A, MOXD1, GAB2, ARSL, VPS50, GLDN, TMEM25, ELOVL7, SMPDL3A, AK9, RCOR3, LMBRD2, TLL1, GANC, RHBDL2, SYTL4, SERPINB8, REPS2, MTCL3, SLC1A4, RAP1GDS1, TMEM210, OR51E1, GOLGA8R, GREB1L, EVI5, LUM, AKR1C1, PRH2, UGT2B10, CHRM3, HBB, CLIC3, EBI3, ZSCAN30, INTU, GPR39, ITGB6, CPED1, LRIG3, ZNF846, CCDC198, HCAR1, JCAD, MANSC1, LRRC34, FAM114A1, CDH6, ADAMTS6, LYPD1, FEZ2, CFB, DKK1, MS4A8, PSMB9, TMEM225B, PLCB4, PI16, LANCL3, GOLGA1, COL12A1, FAM13C, C8orf82, SST, MYLK4, TLE2, SSUH2, FOXJ2, C12orf60, MTFR2, ST8SIA4, LTK, ACER3, ITGB1BP1, C1R, FMN1, GAL3ST2, ZNF829, SLC44A3, PAPLN, GOT1L1, MYL1, CCDC93, PLCG2, PDE8A, CFAP61, MS4A10, MMP19, SAA2, EPDR1, DMRTA2, C1QTNF7, ULBP3, TBC1D32, APOL4, CD58, MSRB3, ZNF713, TBX1, RAB27A, SYNJ1, EPG5, VN1R1, C1S, CLCN1, TMEM171, CFAP126, MSC, ACSS2, METTL18, GLYCTK, KRT86, TMCC3, CD34, ADAMTS14, ITGB3, DNAJC22, MECOM, IDNK, NBPF6, SLCO2B1, METTL6, ACSM5, PLSCR2, INSRR, DES, ANKRD54, TBC1D19, ANXA1, SYCN, TNFRSF9, GBP1, ZNF439, DORIP1, KITLG, COL5A3, RPS6KA3, RRAGB, CSGALNACT2, TUT4, ATF7IP2, DEPDC7, PADI2, IFT74, CCNA1, APOM, NABP1, IL18, MAP3K7CL, KRT72, HNF1B, ANKRD1, NPHP1, HECW2, CLC, UNC93A, SLC25A52, ZNF536, VPS37A, ZNF578, SLC35F3, BBOF1, PAK3, RAB7B, MYT1L, TRARG1, OR2A1, ARL6, PRAM1, ZNF181, CDHR1, MFAP4, CCDC191, SLC67A1, HYKK, TNFRSF4, THSD1, ALOX5, IL7R, RGS20, IL1R1, ALG6, CDKN1A, HOXC10, AP4S1, HKDC1, SOS2, GOLGA8M, ZFHX2, RHCE, ALPI, CCL5, ABRA, PGM5, NLRP9, TRIM74, CPLANE1, PHTF1, SHISA7, RNASEL, STARD13, HSBP1L1, UAP1L1, DIRAS3, PTGR3, IFI27, OPHN1, TM4SF1, CREBRF, LCN15, PPIAL4A, OR3A3, CST5, SERTAD1, CDH18, LRRC38, SHROOM1, LAMB3, HOXC8, TBXAS1, BTN2A1, POSTN, PDE12, DTX3L, TMEFF2, OAS1, KRT71, PLCD4, GDF5, DSCAML1, WFDC3, FOXA1, TENM4, CXCL16, PARP9, ACY3, SPIN4, RGS4, DOK3, LCAT, NR0B2, GATA6, FAM174A, HYCC2, SKAP2, EPHX4, NXPH2, STAMBPL1, CXCL11, HPD, LY6K, STARD8, RFK, DGKH, ZNF248, TGM4, MINDY3, CLSTN2, ASTE1, GPR37, SLC41A2, SLC6A11, AP4B1, TCF23, KCNMA1, FGF23, NDST3, RAET1E, C8orf74, MXD1, HELZ2, CYP2C19, ARHGAP27, ADAMTS3, CLK1, ZFP36, SLC16A4, CSF3, NAAA, TMEM253, CNKSR3, HSPA12A, CLEC18B, ADPRH, ZZEF1, GLRB, FPR1, PGC, CCL23, CEBPE, LMO7, TMEM62, LRCH2, LRIF1, KRTAP6-2, ZYG11A, FAIM, VPS54, KIAA1328, BIVM, ZNF75D, CORO6, SYNE1, NEDD4, THAP6, IGLL5, KIAA0753, PLPP4, RNF128, ZBTB41, LCP1, HOXD4, POPDC3, BAG1, CAMTA2, ADAMTS5, ATP7A, DUSP28, GCNT4, PYROXD1, TRAF6, RGPD4, STXBP5, FTCDNL1, ACTBL2, USP40, TMOD2, ADAP2, ARHGEF35, TTC32, ZNF276, NCR3LG1, IL10RB, SLIT2, BEND6, VEGFC, CNTFR, DUSP18, PTX3, NALCN, TNFSF15, PXDC1, PLA2G4A, CCR9, C5orf63, PCDH9, HOXC9, SLC25A30, ZNF438, PNOC, CYP4F2, ALDH1L1, GCLM, ADARB1, WDR47, FER, SPACA9, ACSL1, S100A3, MTERF1, ULK2, DNAJC12, HECTD2, ZBTB20, CASP8, CDKL5, KCNQ3, TTLL7, CLRN2, ODAPH, CEP83, NFIB, TMEM140, ZNF736, NCMAP, C1orf53, SLC11A2, MT1HL1, SPI1, NBEAL1, EAF2, S100A9, SLC22A2, PALM2AKAP2, DUSP10, TMEM44, CROT, CEP57L1, ZNF569, IFI44L, SGK2, FSAF1, NXPE3, ZFHX4, CHUK, SMTNL2, H2BW2, JHY, TET2, OR4S1, SIDT1, PRAMEF27, MBD5, ZSCAN12, NKX2-3, OSR1, COL5A1, COPZ2, ABCA12, AXDND1, TLR4, CLEC4E, CASP1, CYP26C1, GPR180, CEP76, AJAP1, IRF1, PDGFRA, CDKN2C, DRC11, KRTAP10-5, TCEA3, TTBK1, CD274, DIO2, BRINP2, NNMT, TLR6, KCND1, PSG6, AFG1L, DNAL1, SP140L, KIFAP3, CCP110, TNFSF12, PTPN22, MUSTN1, LAIR1, DPY19L2, ATP10D, IFIT1, ZNF565, SEC31B, BHLHE40, ABCA8, ANKRD44, DDO, HBEGF, LYSMD2, UBA7, INSYN2B, ARHGDIG, NAV3, IFI16, CRYBG3, IFIT2, TLDC2, PADI4, DKK2, NCEH1, KBTBD7, ATP2A1, TMEM267, PRRT3, LRRC10B, RASGRP1, ZBTB40, MMP23B, TNS2, NCKAP5, PSTPIP2, MICU2, CYP27A1, COL4A4, MSS51, HSPA1L, KLK12, ANKRD29, LGALS9, ADGRG1, CDA, NR5A1, APOL6, CARD6, EVA1B, ZDHHC6, PTPRM, HOXA11, CALHM5, HLA-DPA1, ANKRD36C, GPR78, KRT74, ANKDD1A, AMIGO2, POU4F3, HEATR5A, ZSCAN23, NUBPL, ADGRL4, BCLAF3, COBLL1, RNF19A, HOXA5, LDB3, TARS3, TGFBR3, TRPV3, L3MBTL1, CARD16, LIPG, TMEM174, SLC22A7, FGF1, DOCK8, SCN2A, TFPI, SAXO4, CASP10, ERMAP, UBXN8, CCL2, STAB1, KLHL28, HSD17B6, BNC1, PTGER4, JAK2, AKAP10, MYL4, DDX60, SMAD6, ADGRB2, PPM1M, CCDC121, TBC1D10B, IGSF6, NUDT19, CTAGE6, PTPN20, NGLY1, MBNL2, MCHR1, MEF2C, ITPRIPL2, FBXO32, MCEMP1, CEP41, KIAA0825, ADGRG6, COQ3, WASHC3, SRGN, GSTM1, MEGF9, DPF3, NEK11, SLITRK5, CLGN, IRAK1BP1, ALG9, COL6A3, MINAR1, ARHGAP25, NCF1, IFNE, TRIM34, SHANK3, AFAP1L2, SH2D4B, SCML1, DDIT4L, SEMA3E, MCEE, BCAS3, TMEM186, SPACA5, APOL3, TMEM117, GDPGP1, MFSD6, DNAAF11, CPA4, ASIC1, DNHD1, THSD4, SLC6A17, RAB36, NHLRC1, STX11, CSPG4, HMBOX1, KIAA0319, RHOBTB1, SWSAP1, NIPSNAP3A, EXO5, PDZD7, KAT2B, IFIT5, MAGEA11, KLHL29, NBPF9, GIP, ITGA2, NFIA, ICAM2, ATG2B, KCNK3, SH2D4A, ZNF654, C2orf76, PARD3B, CSMD1, PARP3, HSPBAP1, ZEB2, C8orf48, TBC1D9, BICDL1, NME6, PHTF2, CCDC148, MT4, EVA1A, DKK4, HCAR3, PEBP4, SLC10A7, ESYT3, ACKR4, ERCC4, ATXN1, RIN3, TRIM49, XPA, SVIP, SMKR1, CBY2, SEC16B, LACTB2, MTM1, CLPSL1, ADAMTSL3, TIGAR, CEACAM1, TBC1D12, IFT38, SLC46A3, SAMD9, ZCCHC4, RAB30, DDX43, C1QTNF6, TSPAN15, ENTPD5, SETDB2, NME9, SUSD1, CPQ, CGRRF1, GPR75, CDH16, APOL1, ABLIM2, ARHGDIB, LIG4, TRIM38, OSCP1, BTBD9, LIPC, SIPA1, TRDMT1, SGIP1, GIPC3, PLK2, CFAP77, THRB, MVB12A, TSHZ3, EPO, TMEM229B, IFIT3, DACT1, HHIP, SP100, NODAL, KCNK2, ELF4, MAJIN, HAAO, RXYLT1, PRTN3, SERPINE1, KRT38, GRAMD4, P2RX3, CYP4F3, CD68, LILRB3, CHAT, TF, CSH1, POU2AF1, NR2F1, L3HYPDH, SAMD9L, WDR45, CES4A, MARCHF4, DCTN6, INTS6L, ANKRD7, MYL11, SARM1, SANBR, CTSE, SGCD, PAG1, IFT88, IRS1, EDARADD, MIA, EMC1, PBLD, SRRM3, KCNS1, ARHGAP31, NUDT13, RNF157, MATCAP2, VWA5B2, EFNA1, ADAMTSL1, ST3GAL1, TRADD, CYP4F12, MAML2, GBP4, KIF27, FASTKD3, LAMP3, SENP7, KCTD21, GOLGA8T, LCE2A, ABI3BP, RELCH, IFI44, PPP1R3F, ZNF284, PRR20D, SLC25A16, B3GNT9, HOXA2, PEX12, MAGEB1, TIPE3, COCH, FBXO25, ADRB2, LY6G6F, VPS16, DCBLD1, DEFB118, TM4SF4, HK3, LPAR5, TTC21B, CCNO, RAB9B, TBC1D21, LNPK, PLCB1, MCTP2, ECM1, NPNT, RFXAP, HCN3, PAX7, ZCCHC2, GATA4, RAB33A, KMT2B, IL40, CYP2J2, CD247, TRIM50, PUS10, MSLN, RAPSN, DENND1B, LPAR6, NUGGC, PLEKHH2, DGKE, IGSF22, SLC9B2, C3orf18, GPER1, CYB561, NEXN, PRR20B, MOK, GPR26, CYP7B1, CHIC2, TMEM234, FBXL17, PLAGL1, NBPF8, HCST, MGLL, STK32B, ILDR2, ENPEP, MLKL, CAV2, AKR1C3, CASP4, CPEB2, NAP1L5, NPFFR2, AVIL, PLA2R1, PDE7B, MUC1, SH3RF2, DNAAF9, SEPSECS, TMEM143, ATP6V0A4, CRYL1, CA3, TAPBPL, PFKFB2, KCNJ6, CCDC7, SETD9, SIGLEC15, SCN9A, SMYD2, LRRN4, TMEM168, MYOM3, PDGFRL, DNAAF19, DSC3, ZFP3, ROPN1L, TMEM31, GBP2, MAMLD1, NMNAT1, SLC25A21, CTSW, IL6ST, ZNF25, SRP54, CREB3L1, SLC35B3, DOCK10, AIFM2, NMBR, PI3, LDHC, EPB41L4A, PRRG4, TFEB, OAS2, CIITA, RGL1, ATP11B, POU6F1, NR3C1, EFCAB7, NPAS4, CFAP418, SLC25A35, CORO2B, USP18, LRP12, LGI3, FBXW10B, SHROOM4, FBXO45, TRPC4, TIFA, AGBL2, AKR1C2, PRAMEF15, TK2, KCNJ16, GPRC5A, ZNF800, DYNC2LI1, CFAP299, TMEM139, EEF1AKMT1, ALPK1, ALDH1A1, SERPINA1, VCAM1, COX8C, LAMA3, GALK2, PPP1R1C, EZH1, INSC, CXorf51A, SLC23A3, LIAS, HCFC2, CT47A7, IL15, TSNAXIP1, MR1, CYTL1, SCAND3, KCNA7, B3GNT4, TNFSF10, GPR142, CMPK2, CSF1, DYSF, MAP3K6, CNR2, LOXL4, SOAT1, SYCE1, FXYD6, JUN, TCIM, PTPN7, ABLIM3, ODAD2, LONRF2, ZNF2, LINS1, WDR5B, SLCO2A1, LRRC14B, ARHGEF28, ZEB1, PSTK, PRR4, ARHGAP29, POPDC1, ABHD14A, SHBG, TM4SF19, NFKB1, CNNM1, SLC22A5, FSD1L, F2RL2, HAVCR1, ARHGAP18, ZDHHC21, ZNF343, MID2, SGMS2, HSPA4L, ANKRD20A1, CD44, HOXD8, DGKA, COXFA4L3, GSTM3, KCNC3, RAD9B, FXYD3, RPL10L, DCAF12L1, TAS2R14, ENPP4, POPDC2, PDZK1, TMEM63A, NCF2, TFAP2E, NTNG1, PROS1, CXCL8, DLC1, HSD17B14, HOGA1, KLHDC7B, CATSPERQ, FGF5, ACOT4, DIPK1A, PDGFD, TFF1, GFRA1, CCDC177, KMO, ADAMTS9, EDN1, CTSO, HNF1A, MUC16, IRAG2, IL1RAP, ADHFE1, TPK1, NRG1, SWI5, IMMP2L, ZBTB37, SPEF2, DNAAF4, MEDAG, SHROOM2, MC1R, B3GALNT1, CRY1, GPR85, FOSB, PLEKHA2, EMP1, ZSWIM3, CLDN25, ITIH2, CXCR5, CT47A1, BICC1, SELPLG, NIN, HLA-DQA2, ZNF658, MARCHF9, QTGAL, PPP1R12B, KRT14, NOSTRIN, CTSS, OR2B6, CSF3R, E2F6, MIPOL1, KCTD4, PPM1E, LST1, ARHGAP24, POC5, ZBED8, KYNU, ANXA3, ITPRID2, AMN1, PDE4DIP, SPATA18, CCDC70, FKTN, BIRC3, DCP1A, SPIRE1, ABCC3, PERM1, TBC1D26, CCNE2, ZFP69, HYAL3, SEMA3C, AZIN2, ANGPTL2, TNC, MEFV, STS, ZHX3, NAT1, FCGBP, CFH, ACAD11, GPR173, E2F8, PWWP3B, TNFAIP6, ITGB7, OR6B2, CEP85L, TDRD6, GALNT5, ME1, DCLK2, OR52K2, ENPP2, ZNF225, RSAD2, DENND2C, UGT2B7, NMI, FCHO2, WNT7A, MEIS1, BCL2L10, CCPG1, PRND, BEND7, PARP16, KIF9, IL6, NPR2, FAS, ZNF799, RASL10A, PDGFC, GNPDA2, DAPK2, S100A2, IGFL2, PGBD2, ARHGAP40, LPGAT1, PLA2G4C, RUSC2, FAM151B, APOBEC3G, RUNX1, POU4F1, ITPKB, MNX1, ZNF676, DNAAF8, EGR2, BCHE, OSMR, SPOPL, GDF7, SEMA4F, PLXNA2, ABCA5, ZKSCAN4, ZNF596, RHO, NUP98, TMEM220, KLHDC1, CKLF-CMTM1, ALPK2, TRIM6-TRIM34, RBMS3, GRIN2D, ATP6V0D2, FAM43B, FAM3D, GLIPR1L2, GBP3, LRRC43, CXorf49B, SMPD3, MRGPRG, KALRN, NIPAL2, EBF4, UPK1B, ADTRP, FILIP1L, DENND2D, OTULINL, CYP4A11, ALX3, ST6GAL2, SGPP1, WDSUB1, CLDN16, RPS6KA5, LIX1L, LPXN, DCAF12L2, TBX18, ALOX15B, BTC, TLR3, LRRC37A3, HENMT1, ZBED2, PTGS2, ELOVL2, P4HA3, PHKA1, PTCD2, CALHM6, GNG11, C3orf62, ZBTB16, ENOX1, CLEC3B, LRRC8E, DHDH, TMEM116, LY75-CD302, ZNF410, SPMIP8, FBN1, BDNF, ATOH7, RNFT1, SPTLC3, KRTAP10-4, PLXNA3, ZDHHC1, SKAP1, CLIP4, OR6N1, SERP2, TBX19, ATR, KLF5, CDK19, DAB2, PRAP1, CEACAM5, CTHRC1, TMEM154, NEMP2, HAS1, ATOSA, ADCY3, SOX1, TPST1, LILRB5, SMARCA2, AMIGO1, CCL18, ASPRV1, DCDC2, TCEANC2, ARMH1, GAPDHS, EDN2, CNTN6, PALMD, MAPRE3, IL17B, LAT2, KIF26B, CD6, NMRK1, CRACR2A, INHBA, CXCL10, ZNF20, RRAD, SAMD15, SLC2A10, NR2F2, MMP1, EPS15L1, GUCY1A1, MCTP1, VSIG1, TANC1, ARAP2, GOLGA8O, BBS4, TMEM106A, FBXO39, ACSM4, PRKD1, TRIM55, CEP15, MBP, MRM1, FBXL2, APBB1IP, GPR68, ANKRD42, UCN2, GRB14, GUCA1A, RAB27B, MYLK3, GSAP, ZNF275, FAM107B, JUNB, PLSCR4, CCL20, ZNF648, SFTPC, TBC1D8B, ATXN7L2, SLC12A3, MLC1, ZGLP1, EPS8, IRF2, KCNQ4, GJB2, ITGA11, ATP8B1, GPR135, PRR20C, KCNH1, ALAS2, ERO1B, LHX1, ANXA2R, SRPX2, LAYN, CLCF1, MYOM2, TRAM1L1, MMP7, TLR2, LRRC17, TAOK3, ZNF615, FAM180A, ODAD4, DENND4C

Column: 13287_2025_4710_MOESM2_ESM.xlsx-b-UdRPC_UM30_OSN_UM51_iPSCs
Genes (117): ARID3B, FAM47B, GNG4, KCNK12, KISS1R, AMER1, NMUR1, KCNC4, DNER, GCM2, MYO18B, PIK3CG, ROR2, SLC35G6, CDH7, DTX1, WIPF3, EN2, CCDC169, RIPPLY3, COL17A1, GRIP2, UCMA, OLFM2, BEX1, SLAIN1, NIBAN3, RGS5, TMEM178A, KLHL14, DOC2A, LBX1, RAX, PLAAT5, GALNT17, IHH, SLC47A1, MACC1, B3GAT2, CMC1, PAQR5, LCK, GPR19, ESRRG, FAM20C, ODAD3, MZB1, RASL11A, KIF5C, ISL2, RCSD1, MLN, CYP4B1, SLC5A12, GSDMA, PROCA1, KLK6, MSI1, INSR, FST, CFAP52, FABP6, SLC7A2, TRPM3, SACK1F, GYG2, ELFN1, CETN1, TNNC2, TSSK4, SIRPB1, DUSP26, NUP62CL, LIN28A, FEZF2, LPAR3, ALDH8A1, PCDH1, SLC45A1, P2RY1, PLP1, PLAG1, HCLS1, NETO1, ATP9A, IZUMO2, TSPAN7, FOXH1, PLA2G10, LIN7A, ADRB3, CRLF1, PHOSPHO1, OR52M1, C3, MYCN, KIF17, ARFGEF3, SNAP25, BCAN, FHDC1, KCNH2, TLX3, PNMA6A, GRIA4, CCDC187, FEV, CDH5, ADAP1, SP9, PREX2, SLC8A2, PLEKHG4, MAP6, H4C2, ERVH48-1, NR2E1
